Gene lists read by software from the paper's tables and supplementary files (Rummagene). Names were converted to human gene symbols, whatever the organism studied; row order is not kept.

Genes (5): C3 C5 C6 SET ZHX2
Column: RA-014-D4RA07184K.nxml--Mechanisms

Paper: PMC11578042
